Paper: PMC8078788
Gene lists read by software from the paper's tables and supplementary files (Rummagene). Names were converted to human gene symbols, whatever the organism studied; row order is not kept.

Column: ppat.1009506.s005.xlsx-mitochondrial_proteome-Unnamed_1
Caption: enriched by density gradient ultracentrifugation. Mitochondrial protein abundances were relatively quantified by label-free MS (**S1C Fig and S1 Table**)  Mitochondrial proteome during the course of HCMV infection.(XLSX)  Click here for additional data file
Genes (567): MRPL13, GCAT, GSR, CPS1, VDAC1, PDHX, D2HGDH, FARS2, MTCH2, GLS, PCCA, MIPEP, MRPS23, GRSF1, MMAB, NDUFA3, TSFM, BCAT2, ALDH4A1, ABCB10, FXN, MRPL28, ALDH7A1, NDUFB9, MCAT, MRPL41, SHC1, COX6B1, VPS13C, TIMM10, HIGD1A, NDUFS3, VAT1, HSD17B10, SARS2, LYRM4, MECR, CPT2, ATP5PF, PGAM5, OXA1L, IARS2, MRPS14, SLC25A5, SPNS1, ABAT, UQCRB, TIMM9, SLC25A25, GRPEL1, MRPL4, CISD1, HTRA2, MTX3, MRPS6, WARS2, SLC25A4, NNT, MTHFD2, CLPB, NDUFAF3, EARS2, GSTP1, UQCRC1, COQ10B, MICU1, UBA1, ACAT1, DECR1, CHCHD6, NOA1, LRPPRC, RAB32, PUS1, ALDH2, MTIF2, SUOX, PDF, CDS2, PARL, SPG7, MRPL37, MRPS27, TMEM65, GOLPH3, PTCD3, RTN4IP1, MRPL38, PDHA1, AADAT, PPOX, ARMCX2, COA3, HCCS, NDUFB7, UQCR10, MARCHF5, COX7A2L, TOMM22, COX7A2, MRRF, GATC, MRPL47, DNAJA1, BCL2L1, ATP5IF1, ATAD3A, MRPL24, ABCD1, LETMD1, CPT1A, IBA57, DEGS1, SCO2, CPOX, XPNPEP3, ATP5PB, CRAT, FH, ACAD8, PTCD1, DDX28, COXFA4, ATP5MG, ACADS, HSDL1, CYB5B, GLUD1, VRK2, AFG3L2, ME2, VWA8, SDHA, YARS2, UQCRC2, MTG1, SSBP1, NDUFS2, BOLA3, TSPO, PRDX5, STOML2, SLC25A32, APOO, SDHB, SYNJ2BP, FKBP8, SHMT2, MRPL46, AGK, BDH1, NDUFA13, NDUFAF7, C1QBP, IMMT, HMGCL, MTARC2, IDH2, APOOL, ECI1, NDUFAF4, MRPL39, MRPL42, SLC25A10, VARS2, DNAJC19, MSRB3, COQ9, MRPL40, ALDH6A1, SLC25A11, ATAD3B, NDUFA7, GK, TMEM126A, TIMMDC1, ERAL1, SLC25A24, MT-ATP6, ATP5F1B, ACSF3, TOMM40, MT-ND2, NDUFS4, DHX30, MRPL55, ADPRS, MAVS, HSPA9, PHB1, TIMM44, MRPL18, HK1, ARG2, MRPL43, MARS2, UQCRQ, GTPBP10, GCDH, NFU1, SUCLA2, PLSCR3, SFXN3, DNM1L, NARS2, ACSL3, TXNRD2, SLC25A46, TOMM20, ATP5F1D, PTRH2, ACSL1, ATP5MF, QRSL1, HINT2, BCKDHA, PDK2, MRPL1, RDH13, ACSS3, MT-ND4, ABHD10, MTHFD1L, OGDH, MRPL16, CYB5R3, NDUFB4, MTCH1, MPC2, MTRF1L, TFB1M, FASTKD4, MFN1, PIN4, EXOG, CARS2, MRPL11, TRMU, TIMM13, NUBPL, ATP5PO, KANK2, ACADM, NSUN4, VDAC3, METAP1D, GFM1, PC, SLC25A13, PITRM1, COX5B, ECSIT, OXSM, MRPS25, MRPL14, MRPS28, HADHA, MRPS16, REXO2, DNAJC11, MCCC1, NDUFS8, NDUFS7, IDH3A, DUT, ABCE1, SLC25A29, CLPX, TOMM6, SLIRP, PDHB, SUPV3L1, NLRX1, PMPCA, TRAP1, MT-ND1, PDE12, DAP3, TST, LARS2, SLC25A6, TACO1, SLC25A1, NFS1, PNPT1, AK3, NDUFA9, NDUFB11, HIBCH, CLPP, NDUFV2, SAMM50, MRPL3, AASS, ACADVL, BNIP1, SLC25A15, LACTB2, MTFP1, SUCLG2, NDUFS1, MRPL10, MMUT, L2HGDH, TIMM8A, MRPL53, OXCT1, TRMT10C, FADS1, MTRES1, NDUFAF2, SYNE2, KGD4, MRPL2, MRPS26, POLDIP2, PAM16, AIFM1, ARMCX1, PDP1, NLN, MIMS1, BAK1, FIS1, NDUFV1, DBT, MRPL49, AARS2, TIMM8B, LETM1, MSRA, MRPS24, ECHS1, MRPL21, SLC25A22, ETFB, NME4, SLC25A3, ACAA2, SLC25A12, NDUFA10, NDUFAB1, MT-CO2, NDUFA5, DLST, ETFDH, PARS2, COX15, MRPS18A, MCCC2, PYCR1, MRPS9, TIMM50, AGPAT5, TMLHE, ISCA2, ATP5F1A, HSPD1, MRPL48, RARS2, TIMM23, MRPS10, ACO2, IDH3G, MT-CYB, ATP5F1C, IDH3B, ETFA, ATPAF2, PPIF, DNAJA3, FAHD1, CYP27A1, ATPAF1, RAB11FIP5, ABCB8, CYC1, MICOS13, TARS2, MFN2, NDUFC1, SLC27A3, SFXN1, SUCLG1, OPA3, FDX1, TMEM70, PRORP, MRPL27, MRPS18C, FLAD1, FECH, FOXRED1, DHTKD1, MRPL9, NDUFB5, MPST, HADHB, MRPL50, MRPS30, MRPL17, BCKDK, MRPS11, MRPL12, PDK1, TFAM, FASTKD1, GLRX5, PYCR2, ELAC2, ME3, MRPS5, ACOT7, GDAP1, HSPE1, DARS2, CMC1, ALDH1B1, COX6C, PCCB, ATP5MJ, MDH2, ENDOG, TOMM5, FDXR, FASTKD2, NDUFA12, HIBADH, AIFM2, ATP5ME, MFF, PDSS2, MRPL20, DLAT, PHB2, MMP2, COX5A, NUDT9, NDUFAF1, MRPL19, ABCB7, GPD2, MT-CO3, MRPL45, OAS1, ACOT2, BAX, GUF1, MMAA, ALDH18A1, ATP5PD, ACAD9, GHITM, TXN2, ECH1, NDUFB6, GTPBP3, SURF1, SLC25A16, ARL2, ARMCX3, RSAD2, RHOT1, CHCHD3, MRPS7, CCDC51, NDUFB10, LACTB, HAGH, MRPS15, NDUFA6, NDUFS5, DHODH, SDHD, NDUFA11, ACOT13, PRDX3, CISD2, PISD, FASTKD5, COX4I1, OSGEPL1, MRPS34, CLIC4, MRPL44, ACSL4, TMEM11, ECI2, MRPS22, NDUFB3, MRPL15, MRPS2, GOT2, PRKACA, MLYCD, AK2, TIMM21, ACOT9, UQCRH, TMEM135, ACADSB, BID, HARS2, SIRT3, MTFMT, MPV17, NDUFB8, RHOT2, POLG, TRNT1, MTPAP, MRPS31, MTX2, MT-ND5, FAM162A, ALDH1L2, YME1L1, SCO1, MRPS17, MRPS35, PDK3, MYG1, MCU, BCS1L, MRPL51, OPA1, SLC25A20, ACSF2, POLRMT, ETHE1, DGUOK, COQ5, CS, DLD, MAOA, UQCRFS1, TAMM41, VDAC2, NDUFA2, TFB2M, PMPCB, LONP1, HADH, GFM2, PNPLA4, MRPL22, MTIF3, COQ6, ABCB6, MRPS18B, MRPL23, SCP2, RMND1, NDUFS6, PPA2, BCL2L13, LYRM7, OAT, CYCS, PDPR, MT-CO1, CCDC90B, DIABLO, MGST1, GADD45GIP1, SDHC, TUFM

Column: ppat.1009506.s005.xlsx-OMM-Unnamed_1
Genes (56): MAVS, HADHB, MFN2, RHOT2, MAOA, TOMM20, BCL2L1, ACSL3, NLRX1, VAT1, GDAP1, MGST1, RHOT1, TOMM40, BAK1, TOMM22, BAX, BID, ARMCX2, GK, RTN4IP1, MFF, RAB32, HK1, CISD1, VDAC3, CISD2, MARCHF5, ACSL1, VDAC2, LRPPRC, LETMD1, TOMM5, SAMM50, DNM1L, CYP27A1, PGAM5, SYNJ2BP, CYB5B, VPS13C, SLC25A46, VDAC1, ABCB6, SYNE2, ARMCX3, CYB5R3, CPT1A, FIS1, MTX3, ARMCX1, MTX2, RDH13, ACSL4, TOMM6, MTARC2, MFN1

Column: ppat.1009506.s005.xlsx-IMS-Unnamed_1
Genes (34): PPOX, CYCS, ARL2, DNAJA3, UQCRH, NDUFS5, CPOX, AGK, TIMM8B, MICU1, TIMM10, NME4, SUOX, NLN, OPA1, TMEM65, SHC1, AK2, SCP2, TIMM9, TIMM13, ACOT13, COX6B1, HTRA2, TIMM8A, CHCHD3, REXO2, PNPT1, BID, NDUFB7, PISD, AIFM1, GOLPH3, GLS

Column: ppat.1009506.s005.xlsx-IMM-Unnamed_1
Genes (173): SHMT2, NDUFB3, COQ10B, ABCB8, COX6C, DNAJC11, SCO1, NDUFA7, SFXN1, MT-CYB, NDUFA13, FDXR, ATP5F1B, SDHD, TMEM70, MT-CO3, ATP5F1A, COX5B, PMPCA, COX6B1, NDUFV2, SDHC, MTCH1, ATP5F1C, NDUFA11, TIMM44, COX7A2L, HADHB, FOXRED1, NDUFA5, SPNS1, ALDH18A1, APOOL, COQ6, MT-CO1, LETM1, ATP5PD, YME1L1, ATAD3A, RDH13, TMEM126A, COX4I1, UQCRB, STOML2, NDUFA12, TAMM41, CYC1, PARL, MICU1, NDUFB11, TIMM10, TIMM50, UQCRFS1, ATP5PF, NDUFB4, TRAP1, SLC25A12, NDUFB9, NOA1, NDUFB10, SLC25A24, ATP5PB, ACADVL, MPV17, NDUFV1, NDUFS5, SLC25A13, ERAL1, NDUFS3, MTFP1, CHCHD3, CCDC51, ATP5MG, AFG3L2, SPG7, BCL2L1, UQCRC2, ABCB7, MT-ATP6, NDUFS1, CPT2, HCCS, TIMM9, TIMM8A, SURF1, NDUFC1, DNAJC19, NDUFS6, SLC25A5, SLC25A1, MICOS13, SCO2, SDHB, COA3, UQCR10, SLC25A11, ATP5ME, SLC25A32, MT-ND1, NDUFA3, PHB1, SLC25A15, UQCRH, TIMM23, CDS2, NDUFB5, ETFDH, MTCH2, ATAD3B, NNT, COQ5, BCS1L, ATP5MF, TIMM13, MT-CO2, NDUFA6, NDUFS2, COX5A, NDUFAF1, MCU, CHCHD6, IMMT, NDUFS4, CYCS, ATP5PO, CYP27A1, DHODH, GUF1, HIGD1A, GHITM, SLC25A29, SLC25A22, COXFA4, TMEM11, NDUFB7, TIMM8B, SLC25A3, APOO, UQCRC1, COX7A2, PAM16, OPA1, HADHA, CRAT, ATP5F1D, FECH, AIFM1, BDH1, MPC2, TMEM65, ABCB10, MTG1, NDUFAF3, MT-ND2, SLC25A25, PISD, PPOX, UQCRQ, ACAD9, MT-ND5, AGK, PHB2, SLC25A20, OXA1L, EXOG, SLC25A10, SLC25A6, SDHA, SLC25A4, LRPPRC, NDUFB6, NDUFB8, NDUFA2

Column: ppat.1009506.s005.xlsx-matrix-Unnamed_1
Genes (162): CLPP, TRMT10C, NDUFB3, NDUFA6, NDUFAF1, ACAD9, ME3, TRAP1, DLST, PTCD1, DLD, FLAD1, PAM16, UQCRC1, HSPE1, DDX28, NDUFB5, RARS2, ALDH1B1, UQCRB, SDHB, FASTKD5, GLUD1, NDUFB4, PDK2, MCCC1, HMGCL, GRPEL1, CS, NDUFA11, PNPT1, POLDIP2, TAMM41, ME2, MTRES1, COQ10B, CLIC4, ACADSB, TST, ACADS, LARS2, TARS2, DBT, MLYCD, NDUFC1, ECI2, BCKDHA, ETFA, NDUFA2, SHC1, NDUFS6, EARS2, PDHA1, HSPD1, NDUFA10, SIRT3, PDP1, GLRX5, MARS2, TMLHE, SARS2, NDUFB8, DNAJA3, PDPR, NNT, ATAD3B, MMUT, HAGH, NDUFS2, PMPCA, YARS2, POLG, TFAM, ATAD3A, LYRM7, C1QBP, ATP5F1B, BCL2L1, BDH1, UQCRC2, PCCB, NDUFB9, FOXRED1, PMPCB, GOT2, ABAT, PDK1, GRSF1, COQ5, COQ6, MDH2, BCKDK, SUPV3L1, NDUFA5, FARS2, NDUFA13, LONP1, IARS2, NDUFA7, PDHX, CDS2, CYP27A1, GCDH, NDUFA12, LACTB2, PITRM1, SDHA, DLAT, NME4, PC, GUF1, DNAJC11, FECH, NARS2, PARS2, NOA1, TIMM44, PDE12, PCCA, CARS2, ALDH4A1, FASTKD2, ERAL1, WARS2, SSBP1, PRDX5, PDHB, ACSS3, CRAT, ETFB, NDUFA9, PPIF, NDUFB10, COX5B, REXO2, OGDH, COX5A, OAT, ALDH2, OXCT1, HADH, ACADM, NDUFB6, DARS2, FASTKD4, CLPX, MTG1, AK3, ECI1, ATP5F1C, NDUFV1, DHX30, NDUFS4, ETHE1, MIPEP, ECHS1, CPT2, FDX1, ATP5F1A, SHMT2, MCCC2, MMP2

Column: ppat.1009506.s005.xlsx-misc-Unnamed_1
Genes (217): SUCLG1, DUT, DECR1, MRPL50, MRPS25, MRPS22, POLRMT, HSD17B10, MRPL18, COX15, MRPL41, PYCR1, TACO1, MTFMT, GFM1, MRPS18C, MRPL43, NFU1, DHTKD1, ATPAF1, VARS2, MRPL4, GPD2, FKBP8, DEGS1, MRPL51, FAM162A, MRPL21, MRPL9, CPS1, SUCLG2, MMAA, MRPL13, MRPS18B, SFXN3, GCAT, PRDX3, MRPS7, MRPS10, ACOT2, MRPS26, MRPS6, PRKACA, MRPL37, UBA1, ACO2, MRPL38, MRPS27, MRPL47, AIFM2, VRK2, AARS2, IDH3A, DIABLO, MRPL14, L2HGDH, ELAC2, PDF, NSUN4, LYRM4, ATP5IF1, GTPBP3, DNAJA1, HSPA9, NDUFAF4, MRPS5, MRPL12, OSGEPL1, GATC, MPST, PNPLA4, ACSF3, MRPL40, KGD4, IDH3G, MT-ND4, ENDOG, OPA3, MRPL23, MTIF3, MRPL3, GTPBP10, ACOT9, PTCD3, TFB1M, MIMS1, BCL2L13, TXNRD2, PRORP, MRPS24, FXN, HIBCH, HIBADH, NFS1, MSRB3, LACTB, NDUFAB1, MRPL10, FASTKD1, AASS, PTRH2, MRPL19, FH, MECR, BOLA3, SUCLA2, MRPL27, MRPL48, CMC1, MRPL16, NDUFAF2, DAP3, TSPO, MCAT, MRPL22, MRPL15, NDUFAF7, MRRF, KANK2, GSTP1, MRPS17, MTPAP, MRPS35, MTRF1L, ACSF2, HINT2, SLC27A3, XPNPEP3, ALDH1L2, TIMMDC1, FAHD1, TFB2M, IBA57, MRPS31, GFM2, ATP5MJ, ABCE1, PDSS2, ECH1, ACAA2, MRPL45, MRPL28, BNIP1, MRPL44, MSRA, HARS2, ABCD1, MRPL53, MTIF2, FADS1, CLPB, MRPS11, ACOT7, MRPL17, TRNT1, TSFM, PPA2, MMAB, RMND1, HSDL1, PUS1, MRPL24, AADAT, CCDC90B, MRPL42, PYCR2, MRPL55, MRPS14, TIMM21, MRPS28, NDUFS7, MRPL11, ISCA2, RAB11FIP5, METAP1D, D2HGDH, VWA8, MRPL39, MRPS16, MTHFD1L, ALDH7A1, TMEM135, AGPAT5, GADD45GIP1, MRPL49, TUFM, BCAT2, ECSIT, ACAD8, MRPS15, MTHFD2, MRPL1, IDH3B, QRSL1, ABHD10, COQ9, PLSCR3, MRPS30, GSR, ALDH6A1, IDH2, NUDT9, MRPL2, OXSM, MRPS23, ATPAF2, MRPL46, ACAT1, MRPS34, NDUFS8, MRPL20, TXN2, NUBPL, MRPS2, MRPS18A, MRPS9, SLIRP

Column: ppat.1009506.s010.xlsx-SIRT3_interaction-Unnamed_1
Caption: metabolism, TCA cycle, amino acid metabolism, redox regulation, and transmembrane transport (Fig 6B and **S6 Table**)  Temporal SIRT3 interactions overlaid with mitochondrial acetylome and proteome.(XLSX)  Click here for additional data file
Genes (83): IDH2, SHMT2, SUCLG2, IARS2, PRDX3, PDHB, STOM, PCK2, HSPD1, CAT, CKMT2, HSD17B4, VDAC2, HSDL2, GLS, IDH3A, ETFA, HADHB, MTHFD1L, GOT2, SLC25A5, RPS18, TKT, IDE, ALDH9A1, FAHD1, DBT, CLIC4, PRDX6, DECR1, ALDH18A1, DCXR, GAPDH, ACO2, OGDH, ETHE1, FH, PYCR1, MDH2, PSMA6, VDAC1, PRDX2, OXCT1, TPI1, ACLY, HSPE1, CS, ETFB, FASN, ACSF2, PARK7, PMPCB, PDHA1, SND1, LRPPRC, DLAT, ACAA2, IMMT, HADHA, DLD, ATP5F1A, P4HB, HSD17B10, ECHS1, ATP5F1B, DLST, ATAD3B, ALDH1L2, NDUFV1, GLUD1, HSPA9, ACAT1, CCT7, ALDH1B1, ALDH2, LDHB, UQCRC1, NDUFS1, NT5DC2, ACADVL, PHB1, SOD2, TUFM

Column: ppat.1009506.s010.xlsx-Fatty_acid-Unnamed_1
Genes (10): ACADVL, DECR1, ACAT1, ETFA, ACAA2, HADHA, ETFB, HADHB, ACSF2, ECHS1

Column: ppat.1009506.s010.xlsx-TCA-Unnamed_1
Genes (14): CS, OGDH, SUCLG2, DLST, PDHB, DLAT, PDHA1, DLD, IDH2, ACO2, IDH3A, FH, GLUD1, FAHD1

Column: ppat.1009506.s010.xlsx-Amino_acid-Unnamed_1
Genes (8): DBT, SHMT2, GOT2, PYCR1, PCK2, GLS, HSD17B10, OXCT1

Column: ppat.1009506.s010.xlsx-Transport-Unnamed_1
Genes (6): NDUFS1, SLC25A5, UQCRC1, PMPCB, VDAC2, NDUFV1

Column: ppat.1009506.s007.xlsx-SIRT3_substrates-Supplementary_table_S3_Acetylation_abundances_of_characterized_and_putative_SIRT3_substrates
Caption: during infection, we investigated our acetylome dataset for the presence of putative SIRT3 substrates (**S3 Table**)  Acetylation abundances of characterized and putative SIRT3 substrates.(XLSX)  Click here for additional data file
Genes (138): AKR7A2, C1QBP, ACSM5, CBR4, PPA2, PCBD2, MECR, HADH, DBT, TST, TFAM, HSD17B10, ATP5IF1, ACOT13, OGDH, MPC2, LONP1, AK3, OSGEPL1, MSRA, LDHD, ACAT1, ACAA2, THEM4, HADHB, SLC25A20, MDH2, NADK2, AASS, OTC, ATP5F1A, NDUFS7, PTPMT1, COX4I1, AUH, DHRS4, CLYBL, VWA8, LARS2, HMGCS2, NIPSNAP1, ALDH5A1, SARDH, ACSS3, ATP5PF, HSPE1, ALDH2, BOLA3, MPST, LACTB2, ACADM, PRODH, AGXT2, GCDH, SDHA, PPIF, CISD3, PDHX, MLYCD, SLC25A5, GSTK1, BPHL, PRDX3, IDH1, LETM1, TSFM, PC, ECI2, OAT, FH, MMAB, GLYAT, CPS1, CS, OXSM, MCCC1, HMGCL, NDUFB11, PCCB, MMUT, ETFA, HELT, MRPL12, SUCLA2, DBI, DLST, GLDC, L2HGDH, ABHD11, ECHDC3, DLAT, AFG3L2, SUCLG2, HSPA9, ALDH4A1, AMACR, RARS2, CAT, BDH1, GRPEL1, AK4, HINT2, ACSM1, ECI1, ECH1, ACAD10, DNAJA3, ETFB, SSBP1, IDH2, ACO2, ACSF2, ACADL, AADAT, ECHS1, MSRB2, TACO1, MCCC2, XPNPEP3, DMGDH, CPT2, HADHA, PRKDC, SPRYD4, ATP5PO, AMT, TIMM44, MT-ATP8, ECHDC1, NNT, HIBCH, GLRX5, FXN, TUFM, GLUD1, SLC25A13, DHTKD1, NDUFA9

Column: ppat.1009506.s007.xlsx-SIRT3_substrates-Unnamed_1
Genes (25): ACO2, XRCC6, GSK3B, OGG1, NMNAT2, OPA1, ACADVL, ATP5F1B, LDHA, SKP2, SOD2, PDP1, GOT2, SDHA, IDH2, PDHA1, HSPE1, OTC, MDH2, ACSS2, ALDH2, FOXO3, PPID, HMGCS2, LONP1

Column: ppat.1009506.s007.xlsx-SIRT3_substrates-Unnamed_2
Genes (227): COQ9, ABAT, ACAA2, DLAT, AGXT2, SDHA, HAGH, LETM1, MRPS30, NDUFS7, HMGCL, BPHL, CBR4, BCKDK, CPT1A, GPT2, HADHA, NDUFS4, PCCB, MRPL11, THEM4, PDHX, HADH, NDUFS2, ECH1, ATP5F1B, PRODH, NDUFAF4, GLRX5, CLPP, ACSS3, ALDH1B1, SUCLG2, UQCRC2, NDUFAF2, CPS1, ACADS, COX5B, SQOR, CS, GRPEL1, PTGR3, CHDH, NDUFS8, MRPL45, PMPCA, DLD, IARS2, MRPL46, ECI1, HADHB, ACADSB, NDUFB11, SPRYD4, C1QBP, NDUFA7, HIBADH, DHRS4, HSDL2, ACOT13, ATP5F1E, MCCC2, AMT, ACSF2, HIBCH, MCUR1, SDHB, MCEE, DNAJA3, TACO1, HINT2, SUCLA2, CLYBL, BCKDHA, IDH3G, SPG7, PDHB, MSRA, COX7C, ACADVL, LACTB2, PTCD2, SUCLG1, COX4I1, FDX1, TXNRD2, GLS2, OXNAD1, SLC25A5, PITRM1, GFM1, ACSF3, HSD17B10, MT-ATP8, ABHD11, RARS2, ATP5F1A, NDUFA5, BDH1, MDH2, ECI2, PCBD2, BCKDHB, AASS, ETFRF1, DBT, MRRF, FXN, TIMM13, ATP5IF1, AGMAT, ETFDH, OGDH, MRPL12, TUFM, ACSM5, ACAT1, ATP5PF, MRPS9, GLDC, SUPV3L1, MPC2, CYP27A1, HSPE1, ALDH2, ETFB, ATP5F1C, ATP5PB, IDH3A, GLUD1, SLC25A13, MMUT, AADAT, NDUFA10, NDUFS6, MLYCD, HSPA9, NDUFS3, YARS2, PRODH2, ACAD9, DLST, DNAJC19, IVD, NDUFA2, CISD3, ACADM, SLC25A3, TST, GCAT, NDUFA12, ALAS1, ATP5MK, MTPAP, SLC25A12, NDUFA13, DMGDH, PDHA1, ATP5MG, HMGCS2, CCDC90B, OAT, ECHDC3, MCCC1, TXN2, ALDH4A1, PAM16, GCDH, PRDX3, PTPMT1, ATP5PO, ALDH6A1, FAHD1, ACO2, FDPS, NDUFV2, UQCRFS1, NDUFAB1, TFAM, GLYAT, CPT2, HSPD1, MECR, PARK7, COX7A2, PCCA, LRPPRC, SLC25A1, AKR7A2, SHMT2, ACSM1, ACADL, UQCRQ, ETFA, AUH, COQ6, NAXE, NDUFA6, ECHS1, IDH2, DECR1, GFM2, CLPX, PNPT1, MPST, SLC25A20, GPAM, TSFM, RMND1, PPIF, AMACR, NDUFV1, GSTK1, SARDH, TRAP1, OXSM, ACAD10, ALDH5A1, AK3, FASN, OTC, PPA2, NDUFV3, ACSL5, COQ8A, NIPSNAP3A, LARS2

Column: ppat.1009506.s007.xlsx-SIRT3_substrates-Unnamed_3
Genes (85): MRPS9, SDHA, PYCR2, MTHFD1L, ACOT9, ATP5F1A, DCPS, HSPD1, MRPL12, DLD, TARS2, PDHX, HADHB, ABCF2, ATP5PO, OXCT1, IDH3B, GCAT, MRPS26, ABHD11, ACADL, TMLHE, AIFM1, PRDX3, HIBADH, GRPEL1, CS, TADA3, PDHB, ACACA, SLC25A1, ATP5F1D, NNT, MECR, TXN2, ATP5F1B, UQCRQ, PPID, C1QBP, LRPPRC, RARS2, PNPT1, ETFDH, CPT2, ALDH6A1, ATP5F1C, SUPV3L1, ATP5PD, MDH2, HADHA, OGDH, IMMT, COX5B, AK3, NDUFA2, ACO2, DLAT, MCU, PPIF, YWHAE, ATP5PB, SLC25A24, ECI2, STAT3, ACAT1, DBT, ACAD8, ECI1, ACADS, HADH, ATP5PF, PDHA1, ACADVL, ACAA2, CRAT, HSPA9, BRD8, HSD17B10, SLC25A5, PMPCB, GOT2, DHFR, PCBD2, SLC25A3, SOD2

Column: ppat.1009506.s007.xlsx-SIRT3_substrates-Unnamed_4
Genes (28): TSFM, CAVIN1, STOML2, C1QBP, PARK7, VDAC3, HMGCL, HADHA, CAT, HARS2, IDH3A, SHMT2, NLN, GRPEL2, ACO1, CHCHD6, DLD, ATP5PB, CS, L2HGDH, ACAT1, SCP2, LRPPRC, ALDH1L2, AFG3L2, CLIC4, MRPL46, AK3

Column: ppat.1009506.s007.xlsx-SIRT3_substrates-Unnamed_5
Genes (43): ME2, COX4I1, ATP5IF1, ECI2, SCP2, ALDH18A1, BDH1, MSRB2, MDH2, MCEE, HADHA, ECI1, SUCLG1, TXNRD2, PYCR1, AK4, HSD17B10, HSPD1, CS, PCK2, CPNE1, TUFM, PDHX, SUCLA2, ATP5PO, HSPE1, MTHFD1L, BOLA3, HSPA9, ATP5PF, OXCT1, PYCR2, LONP1, SPRYD4, GRPEL1, HADHB, DNAJA3, IDH2, ACOT9, ECH1, GLS, HADH, AUH

Column: ppat.1009506.s007.xlsx-Unnormalized_acetylation_FC-Unnamed_1; ppat.1009506.s007.xlsx-Normalized_acetylation_FC-Unnamed_1
Genes (133): ACADVL, ACSF2, CLPX, PDHX, DLD, MLYCD, AUH, HAGH, OGDH, DNAJA3, SLC25A5, DLAT, GLUD1, PDHB, GLS, BPHL, YARS2, ATP5PB, TRAP1, IARS2, NDUFAB1, TST, GFM2, PRDX3, FH, ACOT9, PCCB, NNT, SHMT2, HSPE1, ME2, BCKDHA, CRAT, ACAA2, MCEE, HIBCH, COX5B, GOT2, TSFM, NIPSNAP3A, LARS2, NDUFV2, NIPSNAP1, IDH2, MRPS9, TUFM, IDH3B, OPA1, GFM1, MCCC1, BCKDHB, HADH, IVD, ACOT13, PPA2, BCKDK, HSD17B10, C1QBP, ALDH2, MCCC2, MRRF, SPRYD4, ALDH1B1, L2HGDH, PYCR1, HIBADH, NDUFA5, PDHA1, NDUFS3, GRPEL1, SOD2, UQCRC2, DECR1, AK3, SUPV3L1, ACADSB, ETFB, ATP5PD, FAHD1, HSPD1, IDH3A, ETFA, ACADM, SUCLA2, CS, ACO2, NDUFA9, PMPCA, ALDH4A1, SSBP1, ATP5PO, HADHA, ECH1, SLC25A1, DLST, MTHFD1L, AASS, HSDL2, SLC25A3, MMUT, PPIF, ACAT1, SLC25A12, PCK2, SLC25A13, DBT, OXCT1, ALDH18A1, ATP5PF, NDUFA12, PMPCB, HADHB, COX4I1, HSPA9, ALDH6A1, SUCLG2, ATP5MG, TIMM44, RARS2, SDHA, NDUFV1, IMMT, PITRM1, ECHS1, ACAD9, OAT, CPT2, SUCLG1, PNPT1, FXN, MRPL12, COX7A2, LONP1

Column: ppat.1009506.s008.xlsx-Specific_SIRT3_interactions-Unnamed_1
Caption: SIRT3 interaction network was integrated with information from the acetylome analysis (Fig 3C and **S4 Table**)  Specific SIRT3 interactions at 72 hpi.(XLSX)  Click here for additional data file
Genes (255): PCCA, OAT, MRPS7, NDUFA12, PDK1, ACAD8, ECI1, NDUFB9, ECHS1, VDAC3, ACAD10, GRPEL1, MRPS35, GLS, GPX1, ACSS3, CS, ATP5F1A, TRMU, SPG7, NFU1, ATP5PO, PRDX3, MRPS23, MRPL39, MIPEP, DLD, GLRX5, NDUFS7, ECHDC1, PRDX5, MRPL40, MPST, TRMT10C, NDUFA9, MRPS15, MRPL11, PHB1, ALDH2, SARS2, ERAL1, MTIF2, SIRT3, HMGCL, MRPL4, SHMT2, MMUT, SUPV3L1, LONP1, DLST, NDUFS3, ALDH4A1, ACO2, PDPR, PC, MRPS28, MRPL9, ALDH1B1, HADHA, TST, PYCR2, MCCC1, DNAJA3, MRPL19, MRPL44, LARS2, DTYMK, GLUD1, NDUFAF1, CARS2, RARS2, ALDH7A1, MRPL15, MRPS9, ETFA, MRPS18B, AFG3L2, DECR1, MRPL24, HSPD1, FASTKD2, FAHD1, SSBP1, PCCB, HSDL1, ACSF2, MRPL47, ELAC2, MRPL43, MRPS17, NSUN4, WARS2, MDH2, ACAA2, MRPL17, POLG, MRPL21, YARS2, HARS2, MRPL16, CLPX, LRPPRC, GUF1, ECI2, MCU, MTHFD2, GOT2, NUBPL, SLC25A10, PDHB, MRPS18A, GK, MRPS26, IDH3A, MRPL14, BCS1L, ACSF3, PTCD3, ABCD1, GADD45GIP1, RDH13, IDH3B, PDP1, IBA57, C1QBP, FECH, NDUFS1, MRPS34, HSPA9, VWA8, MRPS11, NDUFS5, FLAD1, MRPL12, PPOX, ABHD11, BCKDHA, ALDH6A1, LETM1, LAP3, PMPCB, SUCLG1, ACADSB, TIMM50, ATPAF1, MRPL13, ACADM, CPOX, EARS2, GFM1, GSTK1, MTPAP, NDUFV2, TRAP1, COX4I1, ACOT9, ACAD9, ME2, MCCC2, METAP1D, HIBADH, NIPSNAP3A, PTCD1, BCKDK, MRPS24, CLPB, MTHFD1L, GFM2, CRAT, PDHX, FASTKD4, POLRMT, LYPLA1, MRPL1, FASTKD1, UQCRC1, ALDH1L2, CLPP, TARS2, MRPS22, AARS2, MRPS16, MRPL46, IARS2, MLYCD, PDSS2, MRPL22, SDHB, DAP3, MRPL28, FH, NDUFS2, PPA2, IDH2, ABCD3, SLIRP, ETFB, VARS2, TUFM, NDUFAF7, MRPL41, COX5A, CYC1, FDXR, OXCT1, MRPL38, GRSF1, ETHE1, NDUFAF3, SUCLA2, LYRM4, MRPL49, ACOT2, DBT, MMAB, CPS1, GCDH, TSFM, HSDL2, ACAT1, MRPS27, COQ10B, PMPCA, HSD17B10, PDK2, GCAT, SUCLG2, RHOT1, CYP27A1, ALDH18A1, TACO1, NDUFV1, ECH1, MFN2, NNT, PITRM1, MRPS30, IDH3G, MRPS2, TFB1M, L2HGDH, MRPL37, OGDH, MRPL20, MRPL45, TIMM44, COQ5, QRSL1, GPT2, PTRH1, MRPS31, SDHA, MRPL18, NFS1, ATP5MG

Column: ppat.1009506.s006.xlsx-mitochondrial_acetylome-Unnamed_1
Caption: to the inner mitochondrial membrane (IMM), inter-membrane space (IMS), and matrix (Fig 1E and **S2 Table**)  Mitochondrial acetylome grouped by mitochondrial compartments.(XLSX)  Click here for additional data file
Genes (250): TOMM5, TSFM, EXOG, NIPSNAP3A, MCEE, ETFB, IARS2, PHB2, HNRNPM, FASTKD5, MACROD1, PDPR, AK3, HADHB, SOD2, MRPL37, BCS1L, MAIP1, RIDA, NT5DC3, HSD17B10, MRPS22, CRAT, PYCR1, MCCC1, GLS, HSPA9, HSPE1, TIMM44, TRMT10C, COX5A, VDAC2, SLC25A12, ACAA2, MRPL16, RARS2, FAHD1, ETFA, LONP1, TUFM, CLPX, CLPB, NDUFAB1, ABHD10, WARS2, CHCHD6, ACSF2, PCK2, DTYMK, DLAT, SUPV3L1, MTHFD2, NLN, GRPEL1, HIBCH, MALSU1, BCKDK, CYB5R1, ALDH6A1, SLC25A22, MRPS7, NDUFB6, MACROH2A1, SLC25A13, HADH, ACOT2, FH, CHCHD3, ISOC2, ALDH18A1, CRYZ, FASTKD4, MMUT, NDUFS1, MRPL30, DUT, ACAD9, LACTB, ATAD3B, MRPS18B, OXA1L, ME2, PCCB, SARS2, ATAD3A, LOC102724023, NIPSNAP1, HARS2, TRAP1, ATP5IF1, MRPS2, MRPS11, DBT, ATP5PO, NDUFA9, MCUB, AIFM1, MRPS27, STOML2, SUCLA2, MLYCD, ATP5PD, ATP5PF, IVD, SLC25A11, DLST, DNAJA3, ALDH7A1, PGAM5, ACADVL, BCKDHB, ALDH1B1, HSDL2, RMDN1, ETHE1, ECH1, GRSF1, VDAC3, ATP5F1B, SLC25A5, GOT2, ALDH4A1, ATP5F1D, HP1BP3, MRRF, PMPCB, NDUFA5, ATP5PB, ALDH2, FAM162A, MRPL19, MRPS15, TMLHE, PPIF, PMPCA, OXCT1, NAXD, CPT2, AASS, MRPS18C, UQCRC2, ATP5MF, SFXN1, UQCRC1, ACAT1, UQCRB, ALDH9A1, SLC25A1, ACO2, PDHA1, GFM2, PRDX3, OGDH, ACADSB, HADHA, SLC25A24, ALDH1L2, SSBP1, SDHA, NARS2, IBA57, POLG2, L2HGDH, ATP5F1C, YARS2, SLC25A6, DAP3, PNPT1, BCAT2, PPA2, COX7A2, NNT, NDUFV1, NDUFV2, NDUFA12, MRPS9, H1-5, ACOT9, MRPL47, COX6B1, C1QBP, BCKDHA, PDHX, ME3, TOP1, SUCLG2, BCL2L13, NFS1, HIBADH, MRPL39, ATP5MG, COX5B, NT5DC2, MRPL12, ABCB7, MRPL42, IDH3A, ATP5F1A, NDUFS3, OPA1, MRS2, GLUD1, SLC25A3, SUCLG1, CS, GFM1, CARS2, PHB1, ATP5F1E, NIPSNAP2, TST, COX4I1, FXN, IMMT, MCCC2, SQOR, ISCA1, SLC25A4, DLD, IDH2, FDXR, COA7, SHMT2, IDH3B, PITRM1, HSPD1, ECHS1, MRPL33, OAT, CYCS, LARS2, MRPL1, MTHFD1L, ACADM, PRDX5, ACOT13, HAGH, COX7A2L, MRPS23, DECR1, BPHL, MCU, SPRYD4, GPD2, KYAT3, PDSS2, MIPEP, FECH, AUH, PDHB

Column: ppat.1009506.s006.xlsx-OMM-Unnamed_1
Genes (7): VDAC3, NIPSNAP2, TOMM5, VDAC2, HADHB, PGAM5, ATAD3A

Column: ppat.1009506.s006.xlsx-IMS-Unnamed_1
Genes (14): AIFM1, COX6B1, ACOT13, OPA1, ATAD3A, CHCHD3, DNAJA3, COA7, STOML2, PNPT1, NLN, RMDN1, CYCS, HP1BP3

Column: ppat.1009506.s006.xlsx-IMM-Unnamed_1
Genes (67): NDUFA12, NNT, BCS1L, FDXR, SLC25A1, MRS2, COX7A2, NDUFA5, MCUB, COX5A, IMMT, ATAD3A, ATAD3B, TIMM44, COX4I1, STOML2, AIFM1, NDUFS3, NDUFB6, SLC25A12, CYCS, ATP5PD, HADHB, ALDH18A1, PHB2, PHB1, ATP5MF, MCU, TRAP1, SDHA, UQCRB, UQCRC2, SLC25A13, ATP5PF, COX5B, ABCB7, SLC25A3, UQCRC1, CHCHD3, NDUFS1, ATP5PO, ATP5F1D, ATP5F1B, ATP5F1E, OPA1, ATP5MG, CPT2, ATP5F1C, SLC25A5, SLC25A6, CHCHD6, ACADVL, SLC25A22, SLC25A11, OXA1L, PMPCA, SHMT2, SLC25A4, NDUFV2, ATP5PB, EXOG, COX7A2L, NDUFV1, CRAT, ATP5F1A, SLC25A24, FECH

Column: ppat.1009506.s006.xlsx-matrix-Unnamed_1
Genes (89): CRAT, FECH, MCCC1, SARS2, PITRM1, GLUD1, DLD, LONP1, ATP5F1C, BCKDK, PMPCA, ACADM, ETFB, GOT2, DNAJA3, AK3, ECHS1, PDHA1, IARS2, PPIF, MALSU1, NARS2, TRMT10C, GRSF1, MMUT, ATAD3B, SOD2, FASTKD5, HAGH, BCKDHB, IVD, DBT, FASTKD4, TST, SUPV3L1, ETHE1, LARS2, ME3, MIPEP, CLPX, NDUFA9, DLST, BCKDHA, TMLHE, PDPR, ATAD3A, TIMM44, ME2, NNT, ATP5F1A, ACADSB, MAIP1, UQCRC2, TRAP1, ATP5F1B, GRPEL1, NDUFA12, YARS2, SHMT2, DLAT, NDUFA5, ETFA, OXCT1, RARS2, MCCC2, CPT2, HARS2, HSPD1, SSBP1, PCCB, NDUFV1, PRDX5, PDHX, ALDH1B1, NDUFB6, MLYCD, ALDH2, PMPCB, HADH, CS, HSPE1, OGDH, OAT, WARS2, PDHB, CARS2, ALDH4A1, C1QBP, SDHA

Column: ppat.1009506.s006.xlsx-misc-Unnamed_1
Genes (101): LOC102724023, SUCLG1, SUCLG2, RIDA, GPD2, MRPS11, MRPS27, POLG2, ISCA1, MRPL12, MRPS2, CRYZ, SFXN1, MRPS18C, BCAT2, MRPL16, CLPB, MRPS23, MRPL37, FAHD1, TUFM, ECH1, ACOT9, MRPL33, FAM162A, ACSF2, AUH, HSPA9, MRPL39, ACAT1, NT5DC3, MRPS15, IBA57, PPA2, BPHL, HNRNPM, ALDH9A1, TOP1, HSD17B10, PYCR1, GFM1, ALDH6A1, LACTB, DAP3, ACO2, MRPL19, IDH2, NIPSNAP3A, L2HGDH, IDH3A, DECR1, MRRF, DUT, KYAT3, NIPSNAP1, ALDH7A1, SQOR, MRPL47, GFM2, NAXD, CYB5R1, NFS1, NDUFAB1, MTHFD2, PRDX3, HSDL2, GLS, HADHA, MTHFD1L, ABHD10, ACAD9, IDH3B, ACAA2, DTYMK, H1-5, MRPS18B, MCEE, MACROD1, SPRYD4, TSFM, MACROH2A1, FH, PCK2, AASS, SUCLA2, NT5DC2, PDSS2, HIBCH, HIBADH, MRPS7, ACOT2, MRPL42, ATP5IF1, BCL2L13, ALDH1L2, MRPS9, MRPS22, MRPL30, MRPL1, ISOC2, FXN
